Paper: PMC9453819
Source: Rummagene, which extracts columns of genes from supplementary tables. Genes are given as human symbols even where the study used another organism, and not in the table's order.

Column: Table2.XLSX-S1-pyroptosis-related_genes-Table_S1_Summary_of_44_pyroptosis-related_genes; DataSheet2.xlsx-S1-pyroptosis-related_genes-Table_S1_Summary_of_44_pyroptosis-related_genes
Caption: Click here for additional data file
Genes (44): AIM2 BAK1 BAX CASP1 CASP3 CASP4 CASP5 CASP6 CASP8 CASP9 CHMP2A CHMP2B CHMP4B CHMP4C CHMP6 CHMP7 CYCS GPX4 GSDMB GSDMC GSDMD GZMA GZMB HMGB1 IL1A IL1B IL6 IRF1 IRF2 NLRC4 NLRP1 NLRP2 NLRP3 NLRP6 NLRP7 NOD1 NOD2 PLCG1 PRKACA PYCARD TIRAP TNF TP53 TP63

Column: Table2.XLSX-S3-Primers_of_RT-PCR-Table_S3_Primers_of_quantitative_real-time_PCR; DataSheet2.xlsx-S3-Primers_of_RT-PCR-Table_S3_Primers_of_quantitative_real-time_PCR
Caption: Click here for additional data file
Genes (9): CD109 DPCD GTSF1 KLRC3 P4HA1 PNMA8A SPRED2 STAMBPL1 TMEM176A

Column: Table2.XLSX-S7-univariate_Cox_regression-Table_S7_Summary_of_603_differentially_expressed_genes_related_to_OS_using_univariate_Cox_regression_analysis; DataSheet2.xlsx-S7-univariate_Cox_regression-Table_S7_Summary_of_603_differentially_expressed_genes_related_to_OS_using_univariate_Cox_regression_analysis
Caption: Click here for additional data file
Genes (590): AACS ABCA12 ABCA3 ABCA7 ABCB1 ABHD11 ABI3 ACOX2 ACY1 ADA ADAM19 ADAM9 ADAMDEC1 ADAP1 ADAR ADGRV1 AGMAT AHCY AHNAK2 AIF1 AIM2 AKNA ALCAM ALDH1A1 ALDH2 ALDH3B1 ALDH3B2 ALDOA AMPD3 ANGPTL4 ANKRD22 ANKRD37 ANKRD50 ANXA3 APOBEC3C APOBEC3F APOBEC3G ARFGEF3 ARHGAP25 ARHGAP32 ARHGDIB ARRB2 ASPH ASPHD2 ATP13A4 ATP6V1B2 ATP7B ATP8B2 AZGP1 B2M BAG3 BASP1 BATF2 BCL11A BCL11B BCL2 BCL2A1 BIRC3 BLK BMPR1B BNIP3 BPHL BRF2 BTN2A2 BTN3A1 BTN3A2 BTN3A3 C16orf54 C1R C1S C1orf116 C1orf53 C1orf54 C3 CALHM6 CAMK1G CAMK4 CAPG CAPN13 CARD16 CASP1 CBLN3 CBX7 CCDC24 CCDC88B CCL13 CCL18 CCL19 CCL20 CCL21 CCL23 CCL5 CCR2 CCR4 CCR7 CD109 CD151 CD160 CD1B CD2 CD200R1 CD226 CD244 CD247 CD27 CD274 CD38 CD3D CD3E CD3G CD47 CD48 CD52 CD69 CD7 CD79B CD80 CD83 CD8A CD8B CDC42SE2 CDK14 CFAP96 CGAS CHMP4C CHPT1 CKB CLBA1 CLEC10A CLEC4A CLEC4E CLEC7A CMTM8 CNFN CORO1A COTL1 COXFA4L2 CRB3 CRIP2 CRLF3 CSF2RA CST7 CTLA4 CTRL CTSC CTSH CTSZ CXCL10 CXCL11 CXCL13 CXCL16 CXCL9 CXCR6 CXorf65 CYBA CYBB CYFIP2 CYP2S1 CYTH1 CYTIP DAPP1 DDAH1 DDX60 DEGS2 DERL3 DEXI DHX58 DLX5 DNASE1L3 DOCK8 DOK2 DPCD DPYD EBPL EDEM1 EDIL3 EEF2KMT EFHD2 EFNA3 EGFR ELAPOR1 ELN EMB EMILIN2 EML4 ENTPD2 EOMES EPB41L3 EPB41L5 EPS8L1 EPSTI1 ERAP1 ERLIN2 ESRRG ETS1 ETV7 F5 FAM114A1 FAM117A FAM174B FAM20A FBXL2 FCAR FCHSD2 FCMR FCN1 FCN3 FCRL3 FGL2 FMNL1 FMO1 FMO3 FNBP1 FOXN2 FSTL3 FUT7 FYN GAPT GARNL3 GBE1 GBP1 GBP2 GBP4 GBP5 GBP6 GCH1 GIMAP2 GIMAP4 GLB1L2 GLIPR2 GLRX GMFG GNAI2 GNG2 GNGT2 GNLY GPR183 GPRC5A GRAP2 GRHL2 GRK6 GTSF1 GYPC GZMA GZMB GZMH GZMK GZMM H2AC6 H2AC8 HAPLN3 HES1 HK3 HLA-DOB HOOK2 HSD11B2 HSPA4L HSPB2 ICAM2 ICOS IDO1 IFI16 IFIH1 IFNG IGF2BP2 IGSF6 IKBKE IL15 IL15RA IL18R1 IL18RAP IL1B IL1R2 IL2RA IL2RG IL32 IL3RA IL6ST IL7R INPP5A IRF1 IRF4 IRF5 IRF8 IRF9 IRS2 ITGB5 ITGB7 JAK2 JCHAIN KAZN KBTBD8 KCTD15 KDM5B KIR2DL4 KLRB1 KLRC3 KLRG1 KRT18 KRT23 KRT7 KRT8 LAG3 LAMP3 LAP3 LAT2 LCK LCP2 LEPROTL1 LGALS2 LGALS3BP LILRB1 LILRB2 LILRB4 LIME1 LMTK3 LSP1 LTA LTB LYSMD2 MAFF MAP3K14 MAP4K1 MARCO MATK MATN3 MBOAT2 MBP MEGF10 MEOX1 METRN MFAP2 MICA MICAL1 MLKL MMP1 MNDA MORN2 MPP1 MR1 MRPS35 MS4A1 MSMB MTFR1 MYL6B MYO1D MYO1F MYO1G MZB1 N4BP2L1 NAPSA NCKAP1L NDRG2 NECTIN4 NELL2 NFE2L3 NFKB1 NFKBIA NFS1 NIBAN2 NIBAN3 NIN NKG7 NLRC5 NLRP1 NLRP7 NME7 NOMO3 NPL NUP210 NXPH4 OLFM1 OPTN OTULINL P2RX5 P2RX7 P2RY13 P2RY14 P4HA1 PAG1 PALS1 PARM1 PARP14 PARP15 PARP8 PASK PATL2 PAX6 PCSK1N PDCD1LG2 PDE3B PEX7 PHF11 PIK3AP1 PIK3CD PIM1 PIM2 PLA1A PLA2G2A PLA2G4C PLAAT4 PLAC8 PLCG2 PLEKHO1 PNMA8A POP5 POP7 PPFIA4 PPIC PPL PPP1R13L PPP1R1A PRDM1 PRF1 PRLR PRR15L PRR5L PSMB10 PSMB8 PSMB9 PSME1 PTGER4 PTPN21 PTPN22 PTPRC PTPRE PVRIG RAB27A RAB8B RAC2 RAMP3 RAPH1 RARRES1 RASGRP1 RASGRP2 RASGRP3 RASSF4 RBPJ RCN2 RCSD1 REC8 REEP6 RELB RFX5 RGS18 RHBDF1 RHBDF2 RNF103 RNF150 RNF152 RNF166 RNF19B RNF39 RTP4 RUNX3 SAMD3 SAMSN1 SASH3 SCARA3 SCARA5 SDC1 SDC4 SDF2L1 SDR16C5 SEC11C SEL1L3 SELE SELENOM SELL SEMA4A SEMA4D SETDB2 SH2B3 SH2D2A SH3BP1 SH3BP4 SH3KBP1 SH3TC1 SHC4 SIPA1 SIRPG SIX3 SKAP1 SLA2 SLAMF7 SLC16A10 SLC25A4 SLC27A2 SLC2A6 SLC4A11 SLC4A3 SLFN11 SMTN SNX10 SNX20 SOCS3 SOSTDC1 SPIB SPINT1 SPOCK2 SPR SPRED2 SPRY4 SRGN SSH2 STAMBPL1 STAP1 STAT1 STAT4 STAT5A STK10 STK17B STRA6 STX11 SUSD3 SYK SYTL1 TAP1 TAPBP TBC1D10C TBC1D19 TBC1D24 TCIRG1 TCL1A TCN2 TCTN1 TDRD7 TFAP2B THBS2 THEMIS THNSL2 TIFAB TIMP1 TLR1 TMC8 TMED3 TMEM163 TMEM176A TMEM176B TMEM71 TMEM8B TMEM98 TNF TNFAIP3 TNFAIP8 TNFRSF17 TNFRSF1B TNFRSF25 TNFRSF4 TNFRSF8 TNFSF13B TNIP1 TOX2 TPPP3 TRAF3IP3 TRAT1 TRIM69 TRPV6 TSHR TSPAN33 TTC39C TTC8 TTLL7 TUBB2A TUBB3 TXK TXNIP UBASH3A UBTD1 UTS2 VAMP1 VAV1 VCAM1 VEGFA VNN2 VPREB3 WARS1 WAS WDFY1 WIPF1 WNT10A WNT7B XAF1 XRN1 YBX3 ZAP70 ZBTB7C ZNF497 ZNF683 ZNF831
